Paper: PMC9381754 (part 1 of 4)
Gene lists read by software from the paper's tables and supplementary files (Rummagene). Names were converted to human gene symbols, whatever the organism studied; row order is not kept.

Column: Table_2.xlsx-Cell_Type-ECs-Gene
Caption: Click here for additional data file
Genes (1933): A2M A4GALT ABCB1 ABCD4 ABHD17A ABLIM1 ACAA2 ACADM ACAP2 ACBD3 ACIN1 ACKR1 ACKR3 ACSL4 ACTN1 ACTN4 ACTR1A ACTR2 ACVRL1 ADAM10 ADAM15 ADAMTS1 ADAMTS4 ADAMTS9 ADAR ADCY4 ADD1 ADD3 ADGRF5 ADGRG1 ADGRL2 ADGRL4 ADH5 ADIRF ADM ADM5 ADSS2 AFAP1L1 AFDN AFF1 AGTRAP AHNAK AHR AIP AKAP13 AKAP9 AKIP1 AKR1C3 AKT3 ALG5 ANAPC13 ANAPC5 ANGPT2 ANKRD10 ANKRD11 ANKRD12 ANKRD17 ANKRD28 ANKRD29 ANP32A ANXA11 ANXA5 AOC3 AP1S2 AP2B1 AP2M1 AP2S1 AP3B1 APBB2 APC APH1A APLNR APLP2 APMAP APOD APOL1 APOL3 APOLD1 APP APPL1 AQP1 ARCN1 ARF1 ARFGAP3 ARGLU1 ARHGAP18 ARHGAP23 ARHGAP29 ARHGAP31 ARHGDIA ARHGDIB ARHGEF12 ARHGEF15 ARHGEF3 ARID4A ARID4B ARL15 ARL16 ARL2 ARL2BP ARL3 ARL4A ARL6IP5 ARMCX3 ARPC1B ARPC4 ARPP19 ARRDC3 ASAP1 ASH1L ASNSD1 ASPH ASPN ASS1 ASXL1 ATF2 ATF4 ATF6 ATF7IP ATG12 ATG5 ATL3 ATN1 ATOX1 ATP11C ATP2B1 ATP5F1E ATP5PF ATP6V0E1 ATP8B1 ATRAID ATRX ATXN3 ATXN7L3B AUP1 B2M B3GNT2 BACE2 BAD BAG3 BAX BAZ1B BAZ2A BAZ2B BBLN BBX BCAM BCAP29 BCAP31 BCL3 BCL6B BCL7B BCLAF1 BCR BDP1 BECN1 BET1 BEX3 BFAR BID BLOC1S6 BLTP1 BMERB1 BMPR2 BNIP2 BNIP3 BOD1 BOD1L1 BOLA3 BORCS7 BPTF BRD4 BRD8 BRI3 BRK1 BRWD1 BSG BST2 BTN3A2 C11orf58 C11orf96 C14orf119 C19orf53 C1R C1orf115 C1orf122 C1orf54 C21orf91 C2CD4B C5orf24 C6orf62 C6orf89 C7 C8orf33 CACYBP CALCOCO2 CALCRL CALD1 CALHM2 CALM1 CALM3 CALR CALU CAMK2D CAMK2G CAMSAP2 CANX CAP1 CAPN2 CAPNS1 CAPZA2 CAPZB CARD16 CARD19 CARD8 CARHSP1 CASP4 CAST CAV1 CAV2 CAVIN1 CAVIN2 CAVIN3 CBX1 CBX3 CBX5 CCAR1 CCDC25 CCDC3 CCDC50 CCDC69 CCDC80 CCDC82 CCDC85B CCDC88A CCDC90B CCL2 CCL23 CCN1 CCN2 CCND3 CCNG2 CCNI CCNL2 CCNY CCSER2 CD109 CD14 CD151 CD200 CD2AP CD320 CD34 CD40 CD46 CD59 CD63 CD74 CD79B CD81 CD93 CD99 CDC27 CDC37 CDC42 CDC42BPA CDC42BPB CDC42EP3 CDC42SE2 CDC50A CDC5L CDC73 CDH13 CDH5 CDIPT CDK11B CDK12 CDK17 CDKN1B CDKN1C CDKN3 CDV3 CEMIP2 CENPC CENPX CEP112 CEP350 CEP57 CEP68 CERS2 CERT1 CFAP20 CFAP36 CFAP97 CFDP1 CFH CFI CFL1 CFL2 CFLAR CGGBP1 CHCHD3 CHD1 CHD9 CHLSN CHMP3 CHMP5 CHORDC1 CHSY1 CHTOP CHURC1 CIAO1 CIAO2A CIB1 CIMAP1B CINP CLCN3 CLDN15 CLDN5 CLEC14A CLEC2B CLIC1 CLIC2 CLIC4 CLPP CLPTM1L CLTA CLTC CLU CMC1 CMIP CMTM3 CMTM8 CNIH1 CNIH4 CNN3 CNOT6L CNOT7 CNOT8 CNP CNPY2 CNRIP1 COA5 COA8 COL15A1 COL18A1 COL1A1 COL1A2 COL21A1 COL3A1 COL4A1 COL4A2 COL5A1 COL6A1 COL6A2 COMMD2 COMMD4 COMMD6 COMMD7 COPA COPB1 COPB2 COPRS COPS8 CORO1B COTL1 COX14 COX7A1 COX7A2L CPD CPNE2 CPNE3 CPNE8 CPT1A CPVL CPXM2 CRBN CREB1 CREBRF CREM CRIM1 CRIP2 CRK CRTAP CRYBG3 CRYL1 CSF2RB CSGALNACT1 CSNK1D CSRP1 CSRP2 CST3 CTBP2 CTCF CTDSP1 CTDSP2 CTHRC1 CTNNA1 CTNNAL1 CTNNB1 CTNND1 CTSA CTSB CTSC CTSH CTSL CTSO CTSS CTSZ CTTN CTTNBP2NL CUEDC2 CUL5 CWF19L2 CXCL12 CXCL2 CXXC5 CYB5B CYB5R3 CYBC1 CYBRD1 CYFIP1 CYSLTR1 CYSTM1 CYTH1 CYTL1 CYYR1 CZIB DAB2 DAD1 DAP DAXX DAZAP2 DCAF7 DCTD DCTPP1 DDAH2 DDIT4 DDOST DDX17 DDX18 DDX3X DDX42 DDX46 DDX5 DDX50 DDX6 DEK DELE1 DEPP1 DERA DERL1 DESI2 DFFA DHRS7 DHRS7B DHX30 DHX36 DHX9 DIAPH1 DIAPH2 DICER1 DIPK2B DIS3 DLC1 DMAC1 DNAJB11 DNAJB14 DNAJB4 DNAJC1 DNAJC10 DNAJC15 DNAJC19 DNAJC3 DNAJC8 DNASE1L3 DNM1L DNMT1 DOC2B DOCK1 DOCK9 DPM2 DPM3 DPP7 DPP8 DPYSL2 DPYSL3 DRAM2 DTD1 DUSP1 DUSP23 DUSP6 DUT DYNC1H1 DYNC1I2 DYNC1LI2 DYNC2I1 EBAG9 EBF1 EBPL ECE1 ECHDC1 ECI2 ECSCR EDN1 EEA1 EFCAB14 EFHD2 EFNA1 EFNB2 EGFL7 EGLN1 EHD2 EHD4 EID1 EIF2AK2 EIF2AK4 EIF2S2 EIF4B EIF4G3 ELF1 ELF2 ELK3 ELK4 ELMO1 ELOVL1 ELOVL5 ELOVL7 EMC10 EMC2 EMCN EMP1 ENG ENPP2 ENTPD1 ENY2 EPAS1 EPB41L4A EPC1 EPHB4 EPHX1 EPRS1 EPS15 EPS8 ERBIN ERC1 ERG ERH ERICH1 ERLEC1 ERLIN1 ERP44 ESAM ESF1 ESYT2 ETHE1 ETS1 ETS2 EVA1B EVA1C EXOC1 EXOC5 EXOC6 EXOSC8 EXT2 F2R FABP4 FAM107A FAM110D FAM114A1 FAM120A FAM13C FAM167B FAM204A FAM241A FAM32A FAM3C FAM43A FAM89A FBLN2 FBN1 FBXL5 FBXO21 FBXO25 FBXO31 FBXO7 FBXO9 FBXW2 FBXW5 FCGRT FCHO2 FDPS FERMT2 FEZ2 FGD5 FGFR1OP2 FGL2 FIBP FILIP1 FIS1 FKBP1A FKBP9 FLI1 FLII FLNA FLNB FLOT1 FLOT2 FLT1 FLYWCH2 FN1 FNBP1L FNBP4 FNDC3A FNDC3B FOS FOSL2 FOXC1 FOXJ3 FOXO1 FOXP1 FRA10AC1 FRG1 FRMD4B FRYL FSCN1 FSTL1 FTH1 FTL FUBP1 FUCA2 FUNDC2 FXR1 FXYD5 FYN FYRD1 FZD4 FZD6 G3BP1 G3BP2 G6PC3 GABARAPL1 GABARAPL2 GABPA GADD45B GADD45GIP1 GALNT1 GANAB GAPDH GARRE1 GASK1B GATA2 GBP1 GBP2 GBP4 GCC2 GFM1 GFOD2 GGT5 GIMAP1 GIMAP4 GIMAP6 GIMAP7 GIMAP8 GINM1 GIPC2 GLCE GLG1 GLRX GLS GMFG GMPR2 GNAI2 GNAQ GNAS GNB1 GNB4 GNG11 GNG5 GNPTG GNS GOLGA5 GOLGB1 GOLIM4 GOLM1 GOLM2 GOLPH3 GOPC GOSR1 GPCPD1 GPR108 GPR146 GPX1 GPX3 GRAMD1A GRB10 GRB2 GRN GSDMD GSN GSTK1 GSTO1 GTF2A2 GTF2F1 GTF3A GTF3C6 GUK1 GUSB GYG1 GYPC HACD3 HADHA HADHB HAPLN3 HAUS1 HDAC1 HDAC7 HDGFL3 HEBP1 HECTD1 HEG1 HES1 HEXA HEXB HHEX HIF1A HIKESHI HIP1 HIPK3 HLA-A HLA-B HLA-C HLA-DMA HLA-DMB HLA-DPA1 HLA-DPB1 HLA-DQA1 HLA-DQB1 HLA-DRA HLA-DRB1 HLA-DRB5 HLA-E HLA-F HM13 HMGB1 HMGN3 HNRNPD HNRNPUL1 HOOK3 HOXB7 HOXD8 HOXD9 HP1BP3 HPF1 HPRT1 HSBP1 HSD17B11 HSD17B12 HSF1 HSP90B1 HSPA8 HSPG2 HTRA1 HYAL2 IARS2 ICA1 ICAM1 ICAM2 ICE2 ICMT ID1 ID3 IER3 IER3IP1 IFI16 IFI27 IFI27L1 IFI35 IFI44 IFI44L IFI6 IFIT1 IFIT3 IFITM1 IFITM2 IFITM3 IFNAR1 IFT20 IFT43 IGFBP4 IGFBP7 IK IKBIP IL13RA1 IL1R1 IL32 IL33 IL3RA IL6 IL6ST ILK IMMT IMP3 IMPACT INHBB INPP1 INSIG1 INTS10 IPO11 IQGAP1 IRF1 IRF2 ISCU ISG15 ITFG1 ITGA2 ITGA5 ITGA6 ITGAE ITGB1 ITGB1BP1 ITGB4 ITM2A ITM2B JAK1 JAM2 JCAD JKAMP JMJD1C JTB JUN JUNB KANK3 KAT6A KATNBL1 KBTBD2 KCTD12 KCTD20 KDELR1 KDELR2 KDR KHDRBS1 KIAA1143 KIF9 KIFAP3 KLC1 KLF11 KLF2 KLF7 KLF9 KLHL5 KMT2A KMT2E KPNA3 KPNB1 KRAS KRT18 KTN1 KXD1 LAMA4 LAMA5 LAMB1 LAMB2 LAMC1 LAMTOR1 LAMTOR2 LAMTOR5 LAP3 LAPTM4A LAPTM4B LARP1 LARP7 LARS1 LATS2 LAYN LBH LBR LDB2 LDHB LEPROT LEPROTL1 LGALS1 LGALS8 LGALS9 LGMN LHFPL6 LIFR LIMA1 LIMCH1 LIMS1 LIMS2 LIPA LMAN1 LMAN2 LMBRD1 LMCD1 LMNA LMO2 LNPEP LPAR6 LPCAT2 LPCAT4 LPP LRATD2 LRP10 LRPAP1 LRPPRC LRRC32 LRRFIP1 LSG1 LSM2 LSM6 LSM8 LTAP1 LTBR LTC4S LTN1 LUC7L LUM LUZP1 LXN LY6E LY96 LYAR LYN LYPLA1 MACF1 MAF1 MAGED2 MAGI1 MAGT1 MAN1A1 MAN1A2 MANF MANSC1 MAP1LC3A MAP1LC3B MAP3K11 MAP3K3 MAP4 MAP4K4 MAPK1IP1L MAPK3 MAPKAP1 MARCKSL1 MAST4 MAT2B MATN2 MBD4 MBNL1 MBNL2 MBTPS1 MCAM MCFD2 MCMBP MCRIP1 MCTP1 MCUB MDK MECOM MED10 MED31 MED4 MEF2A MEF2C MEOX1 MEOX2 MESD MET METTL23 METTL9 MFNG MGAT1 MGAT4A MGLL MGMT MGP MGST2 MGST3 MIA3 MIER1 MIS18BP1 MITD1 MMP2 MMRN1 MMRN2 MOB1A MOB2 MOB4 MOCS2 MORF4L1 MPDZ MPG MPHOSPH8 MPV17 MPZL1 MRFAP1L1 MRPL11 MRPL16 MRPL17 MRPL22 MRPL28 MRPL33 MRPL55 MRPL9 MRPS11 MRPS14 MRPS18B MRPS5 MRTFB MSL3 MSN MSRB3 MSX1 MT-ATP6 MT-ATP8 MT-CYB MT-ND1 MT-ND2 MT-ND3 MT-ND4 MT-ND4L MT-ND5 MTCH1 MTDH MTF2 MTIF3 MTLN MTPN MTUS1 MTX2 MUS81 MVB12A MVP MX1 MYCBP2 MYCT1 MYDGF MYG1 MYH9 MYL12A MYL12B MYL6 MYL9 MYLK MYO1B MYO1C MYO5A MYO5C MYO6 MYOF N4BP2L2 NAA10 NAA38 NANS NAP1L1 NARF NARS1 NASP NBDY NBR1 NCBP2 NCBP3 NCK1 NCKAP1 NCOR1 NDFIP1 NDUFA2 NDUFA3 NDUFA8 NDUFAF3 NDUFB10 NDUFC2 NECAP2 NECTIN2 NEDD8 NEDD9 NEMF NES NET1 NFE2L1 NFIA NFIB NFIC NFU1 NHERF2 NHSL2 NIBAN2 NID1 NIPBL NIPSNAP2 NKAP NKTR NME3 NME4 NMI NMRK1 NNMT NOL8 NONO NOP10 NOSIP NOSTRIN NOTCH4 NPC2 NPDC1 NQO1 NR1H2 NR2F2 NR3C1 NR5A2 NRAS NRBP1 NREP NRN1 NRP1 NRP2 NSD3 NSMCE4A NSRP1 NT5C3A NTAN1 NTPCR NUAK1 NUB1 NUCB1 NUCB2 NUCKS1 NUDCD1 NUDT14 NUDT2 NUDT21 NUMA1 NUMB NUTF2 OAF OAZ2 OCIAD1 OCIAD2 ODF2L ODR4 OGA OLFM1 ORAI1 OS9 OSBPL1A OSBPL9 OST4 OSTC OXA1L PAFAH1B2 PAIP1 PAIP2 PAK2 PALMD PAM PAPOLA PARK7 PARP1 PARP14 PARP4 PARP9 PARVA PARVB PCBP2 PCDH1 PCDH17 PCGF2 PCM1 PCMTD1 PCMTD2 PCYOX1 PDCD10 PDCD6 PDCD6IP PDE2A PDHB PDIA3 PDIA4 PDIA5 PDIA6 PDK4 PDLIM1 PDLIM5 PDS5A PDXDC1 PEA15 PECAM1 PEF1 PEPD PFDN1 PGK1 PGRMC1 PHACTR2 PHACTR4 PHF11 PHF14 PHF20L1 PHF3 PHIP PHKB PHLDA1 PIBF1 PICALM PIGT PIK3C2A PIK3R3 PIM3 PIN1 PITPNB PJA2 PKIG PKN2 PKP4 PLAAT3 PLAC9 PLCB1 PLCB4 PLD3 PLEC PLEKHG1 PLEKHO1 PLK2 PLPBP PLPP1 PLS3 PLSCR1 PLSCR4 PLVAP PLXDC2 PLXND1 PMP22 PNISR PNP PNPLA2 PODXL POLE4 POLK POLR2A POLR2B POLR2C POLR2G POLR2H POLR2L POLR3GL POMP PON2 POSTN PPCS PPFIBP1 PPIB PPIC PPIG PPIL4 PPIP5K2 PPM1G PPP1R11 PPP1R12A PPP1R15B PPP1R18 PPP1R2 PPP2R2A PPP2R3C PPP2R5A PPP2R5E PPP3CA PPT1 PRAF2 PRCP PRDX3 PRDX4 PREX2 PRKAA1 PRKAR1A PRKAR2A PRKCH PRKCSH PRKD2 PRKDC PRMT1 PRMT2 PROCR PROS1 PRP4K PRPF31 PRPF6 PRPF8 PRPSAP1 PRR13 PRRC2B PRRC2C PRSS23 PRXL2C PSAP PSENEN PSIP1 PSMA3 PSMA4 PSMA7 PSMB5 PSMB8 PSMB9 PSMD1 PSMD13 PSME1 PSME2 PSME3IP1 PSMG2 PSMG4 PTBP3 PTDSS1 PTK2 PTMS PTP4A2 PTPA PTPN11 PTPN12 PTPRA PTPRB PTPRK PTPRM PTTG1IP PUM1 PUM2 PURA PWP1 PXDN PXN PYCR2 PYURF QKI R3HDM4 RAB11A RAB11B RAB13 RAB2A RAB32 RAB5C RAB6A RAB8B RABAC1 RAC1 RAD21 RAI14 RALB RALGAPA2 RALGDS RALY RAMP2 RAMP3 RANBP2 RAP1A RAP1B RAPGEF3 RAPGEF5 RARA RARS2 RASIP1 RB1 RB1CC1 RBBP4 RBCK1 RBFOX2 RBL2 RBM17 RBM22 RBM25 RBM26 RBM3 RBM39 RBM5 RBM6 RBM7 RBMS1 RBMS2 RBMX2 RBP7 RBPJ RBPMS RCAN1 RCN1 RCN2 RDH11 RDX RECQL RELL1 RERE RESF1 REST REV3L REX1BD REXO2 RFC1 RGCC RGL2 RGS16 RGS3 RHBDD2 RHOA RHOC RHOJ RHOU RIF1 RILPL2 RIPOR1 RIT1 RNASE1 RNASEH2C RND1 RNF10 RNF115 RNF125 RNF13 RNF130 RNF138 RNF145 RNF168 RNF181 RNF213 RNF7 RO60 ROBO4 ROCK1 ROCK2 ROMO1 RPL26L1 RPN1 RPN2 RPS19BP1 RPS27L RPS6KA2 RPS6KA3 RRAGA RRBP1 RRP36 RSF1 RSRC1 RSU1 RTF2 RTL8A RTL8C S100A10 S100A13 S100A6 S1PR1 SAE1 SAMHD1 SAP30BP SASH1 SAT1 SAT2 SAV1 SCAF11 SCAMP1 SCAMP2 SCAMP3 SCAND1 SCARB1 SCARB2 SCARF1 SCOC SCP2 SCRN2 SDCBP SDF2 SDF4 SDHAF2 SDHD SEC11A SEC14L1 SEC22C SEC31A SEC61A1 SEC61B SEC62 SEC63 SECISBP2L SEL1L SELE SELENOF SELENOM SELENON SELENOW SELP SEM1 SEMA6A SEMA6B SENP6 SENP7 SEPHS2 SEPTIN10 SEPTIN11 SEPTIN7 SERF2 SERINC1 SERINC3 SERPINB6 SERPINE1 SERPING1 SERPINH1 SETD2 SETD3 SETD5 SETX SF3A1 SF3A3 SF3B1 SF3B2 SFRP2 SFSWAP SFT2D2 SH2D3C SH3BGRL SH3BP5 SH3GLB1 SHANK3 SHC1 SHE SHISA5 SHOC2 SIGIRR SIVA1 SKAP2 SKIL SLC25A24 SLC25A36 SLC29A1 SLC2A3 SLC30A1 SLC30A9 SLC35B1 SLC39A1 SLC39A10 SLC39A7 SLC3A2 SLC41A3 SLC44A2 SLC50A1 SLCO2A1 SLFN11 SLFN5 SLK SLTM SMAD1 SMAD2 SMAD5 SMAGP SMARCA2 SMARCA5 SMARCC2 SMC1A SMC3 SMC5 SMCHD1 SMIM10 SMIM10L1 SMIM12 SMIM14 SMIM30 SMIM7 SNAI1 SNAP23 SNCA SNCG SNRK SNRNP200 SNRPB2 SNTB2 SNU13 SNX17 SNX2 SNX3 SNX6 SNX9 SOCS2 SOCS3 SOD1 SON SORBS3 SOX17 SOX18 SOX4 SOX7 SP100 SP110 SP3 SPAG9 SPARC SPARCL1 SPART SPATS2 SPATS2L SPCS3 SPEN SPG21 SPHK1 SPNS2 SPOP SPPL2A SPRY1 SPTAN1 SPTBN1 SPTLC1 SPTLC2 SQOR SREK1 SRFBP1 SRGN SRI SRP14 SRP9 SRPRA SRRM1 SRRM2 SRSF11 SRSF4 SRSF8 SSB SSR1 SSR2 SSR3 SSR4 ST6GAL1 STAB1 STAG1 STAG2 STARD3NL STARD7 STAT1 STAT3 STAT6 STAU1 STC1 STIM2 STING1 STK25 STMN1 STOM STX4 STX6 STX7 SUCLG2 SULF2 SUMF2 SUMO3 SUN1 SUPT5H SUPT6H SURF4 SUZ12 SVBP SVIL SVIP SWAP70 SYF2 SYNE1 SYNE2 SYNPO SYPL1 TACC1 TACR1 TAF11 TAF15 TAGLN2 TAOK1 TAP1 TAP2 TAPBP TARS1 TBC1D1 TBC1D15 TBC1D5 TBCB TBK1 TCEAL1 TCEAL3 TCEAL4 TCEAL8 TCEAL9 TCF12 TCF25 TCF4 TCIM TCN2 TECPR1 TEK TES TESC TEX264 TFAM TFG TFPI TGFB1I1 TGFBR2 TGFBR3 TGIF2 TGOLN2 THAP12 THBD THBS1 THOC2 THRAP3 THSD7A THUMPD1 THYN1 TIA1 TIAL1 TIE1 TIMMDC1 TIMP1 TIMP2 TIMP3 TINAGL1 TJP1 TLK1 TLN1 TM2D1 TM2D2 TM2D3 TM4SF1 TM4SF18 TM9SF2 TM9SF3 TMBIM4 TMCO1 TMED9 TMEM106B TMEM109 TMEM123 TMEM126B TMEM14A TMEM14B TMEM14C TMEM165 TMEM167A TMEM179B TMEM18 TMEM204 TMEM205 TMEM219 TMEM230 TMEM242 TMEM245 TMEM248 TMEM255B TMEM258 TMEM273 TMEM43 TMEM50A TMEM50B TMEM59 TMEM70 TMF1 TMOD3 TMPO TMSB10 TMSB4X TMTC1 TMX1 TMX3 TMX4 TNFAIP1 TNFRSF10B TNFRSF10D TNFRSF14 TNFRSF1A TNFRSF1B TNFSF10 TNIP1 TNKS2 TNPO1 TNRC6B TNS2 TOPORS TP53I11 TPD52L1 TPD52L2 TPM3 TPM4 TPP1 TPR TPST2 TRA2B TRAM1 TRAPPC1 TRAPPC2B TRAPPC2L TRIM22 TRIM24 TRIM44 TRIM47 TRIM8 TRIOBP TRIP10 TRIP11 TRIP12 TSC22D1 TSC22D3 TSHZ2 TSN TSNAX TSPAN12 TSPAN13 TSPAN14 TSPAN15 TSPAN3 TSPAN31 TSPAN4 TSPAN6 TSPAN7 TSPAN9 TSR2 TTC1 TTC19 TTC3 TUBA1A TUBA1B TUBB TUBB6 TWF2 TXNDC12 TXNDC9 TXNIP U2SURP UACA UBAP2 UBAP2L UBE2G2 UBE2J1 UBE2L3 UBE2L6 UBE2Q2 UBE2R2 UBL3 UBLCP1 UBN1 UBTD1 UBTF UBXN4 UFC1 UFD1 UFL1 UFM1 UFSP2 UGCG UGP2 UHRF2 UNC50 UPF2 UPF3A UPP1 URM1 UROD USP22 USP33 USP34 USP48 USP8 UTRN VAMP3 VAMP5 VASP VAT1 VCAN VEZF1 VGLL4 VIM VKORC1 VPS13C VPS28 VSIR VWA1 VWF WAC WARS1 WASF2 WASHC3 WASL WDR1 WDR45B WDR82 WDR83OS WNK1 WSB1 WWP1 WWTR1 XAF1 XIAP XPC XPO1 XRCC5 XRN1 XRN2 YES1 YIPF3 YIPF4 YIPF5 YPEL2 YPEL3 YTHDC1 YWHAB YWHAH ZBED11 ZBTB1 ZBTB20 ZBTB38 ZC3H13 ZC3H14 ZC3H7A ZC3HAV1 ZCCHC10 ZCCHC17 ZCRB1 ZDHHC20 ZEB1 ZFAND6 ZFP36L2 ZFR ZFYVE21 ZMIZ1 ZMPSTE24 ZMYND11 ZNF106 ZNF148 ZNF22 ZNF267 ZNF326 ZNF385D ZNF521 ZNF638 ZNHIT1 ZRANB2 ZYX

Column: Table_2.xlsx-Cell_Type-Fibroblasts-Gene
Caption: Click here for additional data file
Genes (1085): A2M ABCA8 ABI3BP ACAA2 ACADM ACAP2 ACBD3 ACKR1 ACTA2 ACTB ACTN1 ADAM12 ADAM9 ADAMTS1 ADAMTS2 ADD1 ADD3 ADGRA2 ADH1B ADH5 ADIRF AEBP1 AGTRAP AHR AKAP12 AKAP13 AKR1A1 AKR1B1 AKR1C3 AKR7A2 ALG5 ANAPC11 ANAPC5 ANGPTL1 ANGPTL2 ANKRD10 ANO6 ANP32A ANTXR1 ANXA11 ANXA5 ANXA6 AP2M1 AP3B1 AP3S1 APCDD1 APLP2 APOBEC3C APOD APOE APP AQP1 ARCN1 ARF4 ARFGAP3 ARHGAP1 ARL1 ARL2 ARL2BP ARL3 ARL4C ARL6IP5 ARMCX3 ARPC4 ASPH ASPN ATL3 ATOX1 ATP6AP2 ATP6V0E1 ATP8B2 ATRAID ATRX AZI2 B4GALT1 BABAM2 BACE1 BACE2 BAD BASP1 BAX BAZ1B BBX BCL7C BET1 BEX3 BGN BICC1 BLOC1S6 BMP1 BNIP3L BOLA3 BORCS7 BPGM BRI3 BSG BST2 C11orf24 C12orf57 C12orf75 C15orf61 C1QTNF3 C1QTNF6 C1R C1S C1orf122 C3 C5orf15 C6orf89 CADM1 CALD1 CALHM2 CALM3 CALR CALU CAPN2 CAPNS1 CAPZB CAVIN1 CAVIN3 CBX1 CBX3 CBX5 CCDC107 CCDC80 CCL19 CCL2 CCN1 CCN2 CCN5 CCNG2 CCNI CCNY CD109 CD151 CD164 CD248 CD276 CD302 CD34 CD47 CD63 CD81 CD99 CDC50A CDH11 CDK4 CDKN1C CELF2 CERCAM CERS2 CETN2 CFAP97 CFD CFDP1 CFH CHD9 CHID1 CHLSN CHN1 CHPF CIB1 CIRSR CKAP4 CLEC11A CLIC4 CLMP CLTC CLU CMTM3 CNN2 CNN3 CNP CNPY2 CNRIP1 CNTN1 COL11A1 COL12A1 COL14A1 COL15A1 COL16A1 COL18A1 COL1A1 COL1A2 COL3A1 COL4A1 COL4A2 COL5A1 COL5A2 COL5A3 COL6A1 COL6A2 COL6A3 COL8A1 COLEC12 COLGALT1 COMMD2 COMMD4 COMP COPA COPB1 COPB2 COPRS COPS7A COPS8 COPZ1 COPZ2 COTL1 COX6C COX7A1 CPE CPQ CPXM1 CRABP2 CREB3 CREB3L1 CRISPLD2 CRTAP CSGALNACT2 CSRP2 CST3 CTHRC1 CTNNB1 CTSA CTSB CTSC CTSF CTSH CTSK CTSL CTSO CTSZ CTTN CUEDC2 CXCL12 CXCL14 CXCL2 CXXC5 CYB5R3 CYBA CYBRD1 CYP1B1 CYSTM1 CZIB DAB2 DAD1 DAP DCLK1 DCN DCTD DDAH2 DDOST DDR2 DERL1 DERL2 DESI2 DHRS7 DIO2 DKK2 DKK3 DLC1 DNAJB4 DNAJC1 DNAJC10 DNAJC15 DNAJC3 DNASE2 DPM3 DPP4 DPT DPYSL2 DPYSL3 DSE DST DTWD1 DYNC1I2 DYNC1LI2 EBF1 ECI2 ECM1 ECM2 EDIL3 EEA1 EFEMP1 EFEMP2 EHD2 EID1 EIF2AK2 EIF2AK4 EIF4E2 EIF4EBP1 EIF4G3 ELF2 ELK3 ELN ELP5 EMILIN1 EMP3 ENAH ENG ENPP2 EPB41L2 EPHX1 EPRS1 EPS8 ERCC1 ERGIC1 ERGIC2 ERGIC3 ERI3 ERLEC1 ERP44 ESD ESYT2 ETHE1 EVA1B EXT2 F13A1 F2R FAAP20 FAM114A1 FAM204A FAM229B FAM3C FAP FAS FBLN1 FBLN2 FBLN5 FBLN7 FBN1 FCGRT FERMT2 FGF7 FGFR1 FGL2 FHL1 FIBIN FIBP FILIP1L FKBP10 FKBP14 FKBP1A FKBP7 FKBP9 FLNA FLOT1 FMOD FN1 FNDC1 FNDC3A FNDC3B FOXP1 FRMD6 FSTL1 FTH1 FTL FUCA2 FUNDC2 FXYD5 FZD1 GALNT1 GALNT5 GANAB GAS1 GAS6 GASK1B GBP1 GCC2 GEM GGT5 GINM1 GJA1 GLG1 GLIPR1 GLIPR2 GLMP GLRX GLT8D1 GLT8D2 GNAI2 GNAS GNG11 GNPTG GNS GOLGA2 GOLGA5 GOLIM4 GOLM1 GOLM2 GOLPH3 GOLT1B GOPC GORASP2 GPAA1 GPR107 GPX1 GPX4 GPX7 GPX8 GRINA GRN GSN GSTO1 GTF2H5 GUCY1A1 GUCY1B1 GUSB GXYLT2 GYPC HACD3 HAS2 HCFC1R1 HDLBP HEBP1 HEXA HEXB HIF1A HM13 HMCN1 HMGN2 HNMT HOOK3 HPF1 HSBP1 HSD17B11 HSP90B1 HSPA6 HSPB6 HSPG2 HTRA1 HTRA3 IAH1 IBTK ID3 IDS IER3IP1 IFI16 IFI27L2 IFI35 IFI6 IFITM1 IFITM2 IFITM3 IFT20 IFT57 IGF1 IGFBP4 IGFBP5 IGFBP6 IGFBP7 IKBIP IL11RA IL13RA1 IL1R1 IL6ST ILK INAFM1 INHBA INTS10 ISCU ISG15 ISLR ISOC2 ITFG1 ITGAE ITGAV ITGB1 ITGB1BP1 ITGB5 ITGBL1 ITIH5 ITM2A ITM2C ITPRIPL2 ITSN1 JMJD1C JOSD2 JTB KANK2 KCTD12 KDELR1 KDELR2 KDELR3 KIDINS220 KIFAP3 KLF9 KLHDC3 KREMEN1 KXD1 LAMA2 LAMA4 LAMB1 LAMB2 LAMC1 LAMP5 LAMTOR1 LAPTM4A LASP1 LBH LDHB LEPR LEPROT LGALS1 LGALS3BP LGMN LHFPL6 LIMA1 LIMS1 LIPA LMAN1 LMF2 LOX LOXL1 LOXL2 LPAR1 LPP LRP1 LRP10 LRPAP1 LRRC15 LRRC17 LRRC59 LSM10 LSM7 LSP1 LTBP1 LTBP4 LUM LY6E MAGED1 MAGED2 MAGEH1 MAGOHB MAMDC2 MAN1A1 MANBAL MANF MAP1A MAP1B MAP1LC3A MAP4 MAP4K4 MAP4K5 MAP7D3 MARCKS MBNL2 MBTPS1 MCFD2 MCRIP1 MCUB MDK MESD MFAP2 MFAP4 MFAP5 MFGE8 MGAT1 MGP MGST3 MIA3 MICU1 MIER1 MLEC MMP14 MMP2 MOCS2 MORF4L1 MORF4L2 MPG MPHOSPH8 MPV17 MPZL1 MRC2 MRPL33 MRPL55 MRPS14 MRPS6 MSRB2 MSRB3 MT-ATP6 MT-ATP8 MT-CYB MT-ND3 MT-ND4 MT-ND4L MT-ND5 MTCH1 MTDH MVP MXD4 MXRA5 MXRA7 MXRA8 MYADM MYDGF MYL6B MYL9 MYO1B MYO1C MYOF NANS NAV1 NBDY NBL1 NDFIP1 NDN NDUFA11 NDUFA13 NDUFA3 NDUFAF2 NDUFAF3 NDUFS4 NEGR1 NENF NFIA NFIC NFIX NICOL1 NID1 NID2 NIPSNAP2 NME3 NME4 NNMT NPC2 NR3C1 NRBP1 NREP NRN1 NRP1 NRP2 NTAN1 NTRK2 NUCB1 NUCB2 NUCKS1 OAF ODF2L OGN OLFML1 OLFML2B OLFML3 OMD OS9 OSR2 OST4 OSTC P3H1 P3H4 P4HA1 P4HA2 P4HB PALLD PAM PARK7 PARP4 PARVA PCMTD1 PCOLCE PCYOX1 PDGFRA PDGFRB PDGFRL PDIA3 PDIA4 PDIA5 PDIA6 PDLIM2 PDLIM4 PDLIM7 PDXDC1 PEA15 PEPD PFN2 PGM3 PGRMC1 PHACTR2 PHF14 PHF20L1 PHIP PHLDA1 PHPT1 PI16 PIGC PIGP PIGT PIK3R1 PIN4 PJA2 PKIG PLAAT4 PLAC9 PLAGL1 PLAUR PLD3 PLEKHH2 PLOD1 PLOD2 PLPP1 PLPP3 PLPP5 PLSCR1 PLTP PLXDC1 PLXDC2 PMEPA1 PMP22 PODN POGLUT3 POLR2C POLR2G POLR2H POSTN PPFIBP1 PPIB PPIC PPIP5K2 PPP1R12A PPT1 PRAF2 PRCP PRDX3 PRDX4 PRDX5 PRELP PRKCSH PRKDC PRMT2 PROS1 PRRC1 PRRX1 PRSS23 PRXL2C PSAP PTEN PTGDS PTGER3 PTK7 PTN PTP4A2 PTPRA PTTG1IP PXDC1 PXDN PYCR1 QKI QPCT RAB13 RAB2A RAB31 RAB32 RAB34 RABAC1 RAI14 RALB RAMP2 RAP1B RARRES2 RARS2 RBFOX2 RBM3 RBMS1 RBPJ RCAN2 RCN1 RCN2 RCN3 RDH11 RDX RECK RECQL REEP3 RER1 REV3L REXO2 RFC1 RGCC RGS10 RGS16 RGS2 RGS3 RHOBTB3 RHOC RNASEH2B RNASEH2C RNF115 RNF130 ROCK1 ROCK2 ROMO1 RPA2 RPN1 RPN2 RPS27L RRAS RRBP1 RSRC1 RSU1 RTL8A RTL8C RUNX1 RUNX1T1 S100A10 S100A13 S100A4 S100A6 SAR1A SASH1 SAT2 SAV1 SCARB2 SCFD1 SCPEP1 SDC2 SDCBP SDF2 SDF4 SEC11A SEC13 SEC23A SEC24D SEC31A SEC61A1 SEC61B SEC61G SEC62 SEC63 SEL1L SELENOF SELENOM SELENOP SELENOS SEMA3C SENP6 SEPTIN11 SEPTIN7 SERF2 SERINC1 SERPINB6 SERPINE2 SERPINF1 SERPING1 SERPINH1 SETD5 SFRP2 SFRP4 SGCB SGCD SGCE SH3BGRL SH3BP5 SH3D19 SH3GLB1 SH3KBP1 SH3PXD2A SHC1 SHISA5 SIL1 SIVA1 SLC2A3 SLC39A1 SLC39A13 SLC39A7 SLC44A1 SLC66A3 SLFN5 SLIT3 SMAD5 SMARCA1 SMARCA2 SMARCA5 SMIM10L1 SMIM7 SMOC2 SNAI2 SNAP23 SNF8 SNX17 SNX3 SNX7 SNX9 SOD3 SORBS3 SOX4 SP100 SPARC SPARCL1 SPART SPATS2L SPCS2 SPG21 SPON1 SPON2 SPOP SPPL2A SPRY1 SPTBN1 SPTLC1 SRA1 SRI SRP14 SRPRA SRPRB SRPX SRSF11 SSC5D SSPN SSR1 SSR2 SSR3 SSR4 STAG1 STAT1 STEAP1 STING1 STMP1 STT3A STX8 SULF1 SULF2 SUMF2 SUMO3 SURF4 SVBP SVIL SYNE1 SYTL2 TACC1 TAF12 TAGLN TARS1 TAX1BP3 TBCB TCEA3 TCEAL3 TCEAL8 TCEAL9 TCF12 TCF25 TCF4 TCF7L2 TENT5A TFDP2 TFG TFPI TGFB1 TGFB1I1 TGFB3 TGFBI TGFBR2 TGOLN2 THBS1 THBS2 THBS3 THBS4 THOC2 THY1 TIMP1 TIMP2 TIMP3 TLN1 TM2D1 TM9SF2 TM9SF3 TMBIM4 TMCO1 TMED1 TMED10 TMED2 TMED3 TMED7 TMED9 TMEM106B TMEM109 TMEM119 TMEM126B TMEM14A TMEM14C TMEM165 TMEM167A TMEM176A TMEM176B TMEM208 TMEM219 TMEM230 TMEM243 TMEM248 TMEM258 TMEM263 TMEM43 TMEM9 TMEM98 TMF1 TMSB10 TMSB4X TMT1A TMX4 TNC TNFAIP6 TNRC6B TP53I13 TPBG TPM1 TPM2 TPM4 TPST1 TRAM1 TRAM2 TRAPPC2L TRIM44 TRIP11 TSC22D3 TSKU TSLIG3A TSPAN13 TSPAN4 TTC3 TUBA1A TUBA1B TUBB TUBB6 TWF2 TWIST1 TWIST2 TWSG1 TXNDC15 TXNIP TYMP UACA UBAC2 UBE2E2 UBE2J1 UBE2L6 UBE2Q2 UBL3 UBTF UCHL1 UFL1 UFSP2 UGP2 UNC50 URM1 UROD UROS USO1 VAMP5 VAT1 VCAM1 VCAN VCL VGLL3 VGLL4 VIM VKORC1 VPS13C VSTM4 WASHC3 WASL WDR45 WIPF1 WLS WWTR1 XG XIAP XPC YIF1A YIPF3 YIPF5 ZBED11 ZBTB20 ZBTB38 ZC3H13 ZCRB1 ZEB1 ZEB2 ZMPSTE24 ZMYND11 ZNF106 ZNF22 ZNF428 ZNF638 ZNHIT1 ZRANB2 ZYX
